Paper: PMC6156859
Gene lists read by software from the paper's tables and supplementary files (Rummagene). Names were converted to human gene symbols, whatever the organism studied; row order is not kept.

Column: 12918_2018_608_MOESM1_ESM.docx-1-Target_gene
Caption: Differential expression between cell lines for individual genes (Additional file **1**)  Figure S1. Comparisons of gene sets that are differentially or similarly expressed in BT-474, MCF7, BT-549, and MCF10A. Figure S2. Comparisons, by cell line, of expressed and silenced genes within PRC-modules. Figure S3. Jensen Shannon divergence analyses of transcription profiling data (RNA-seq) for all PcTF-treated and untreated cell samples. Figure S4. Detailed view of the transcription factor (TF) binding motif overrepresentation plot from Figure 3D. Figure S5. Expression levels of putative regulators of PUGs. Figure S6. Chromosome plot of PcTF-responsive genes that were identified in the RNA-seq experiment. Figure S7. Detailed view of MCF7 ChIP-seq signals. Table S1. The set of 45 H3K27me3-enriched, repressed (FPKM < 2) genes shared by the three cancer cell lines. Table S2. TF motif enrichment analysis results for the data shown in Fig. 3d. Table S3. Primers used to generate the RT-qPCR results shown in Fig. 6. (DOCX 3056 kb)
Genes (6): CASP14 CEACAM1 GBP1 SAMD9L SP100 XAF1
